Gene lists read by software from the paper's tables and supplementary files (Rummagene). Names were converted to human gene symbols, whatever the organism studied; row order is not kept.

Genes (23): GDF11 IFNG TNFSF10 FASLG TNFSF13B AIMP1 CMTM3 IL1B FAM3C IL15 IL7 HMGB1 WNT7A TNFSF14 CKLF CXCL5 CLCF1 GPI NAMPT XCL1 CSF1 TNFSF8 INHBB
Column: 12035_2019_1789_MOESM4_ESM.xlsx-mirs_target_genes-Unnamed_1; 12035_2019_1789_MOESM4_ESM.xlsx-mirs_target_genes-Unnamed_2
Caption: (FDR # < 10%, ## < 1%, ### < 0.1%) are indicated (Supplementary Table **S3**)  (XLSX 26 kb)

Paper: PMC7031224
